Paper: PMC13804092
Source: Rummagene, which extracts columns of genes from supplementary tables. Genes are given as human symbols even where the study used another organism, and not in the table's order.

Column: v1.xml-Table_1-Human_Ortholog_s
Genes (19): DDX55 DDX59 DDX52 DDX49 DDX27 DDX31 DDX47 DDX54 DDX46 DDX51 DDX18 DDX28 DDX42 DDX23 DDX10 DDX6 DDX41 DDX56 DDX24

Column: v1.xml-Table_2-Unnamed_7
Genes (7): DDX51 DDX39A DDX31 DDX56 DDX52 DDX21 DDX59

Column: v1.xml-Table_3-Unnamed_7
Genes (6): DDX41 DDX53 DDX43 DDX1 DDX21 DDX59
